Paper: PMC3108877
Gene lists read by software from the paper's tables and supplementary files (Rummagene). Names were converted to human gene symbols, whatever the organism studied; row order is not kept.

Column: pone.0020457.s010.doc-0-gene
Caption: (Table S3). The association results of five reported genes in Japanese were shown in **Table S4**  Association of previously reported non- HLA genes in the current study. *p-value in meta-analysis using Cochran-Mantel-Haenszel test.(DOC)  Click here for additional data file
Genes (6): CCR6 CD244 FCRL3 SLC22A4 STAT4 TNFAIP3
